Paper: PMC4926080
Source: Rummagene, which extracts columns of genes from supplementary tables. Genes are given as human symbols even where the study used another organism, and not in the table's order.

Column: srep28755.nxml--Gene
Caption: RP, 1 RD, 1 MD, 2 COD and 2 STGD cases (n = 7) (**Table 1**)  Overview of the 37 cases with clinical diagnosis and most likely disease-causing variantsABCA4C2orf71RP1RPGRCEP290FLVCR1CRB1BEST1FAM161AUSH2ABBS2HARSPDE6BRDH12EYSPROM1ELOVL4RP1L1
Genes (18): HARS1 PROM1 PDE6B RP1 USH2A CRB1 BBS2 EYS BEST1 ABCA4 RP1L1 RDH12 ELOVL4 FAM161A FLVCR1 CEP290 RPGR PCARE
